Gene lists read by software from the paper's tables and supplementary files (Rummagene). Names were converted to human gene symbols, whatever the organism studied; row order is not kept.

Genes (19): AIM2 CARD8 CASP1 CASP3 CASP4 CASP5 CASP8 GSDMA GSDMB GSDMC GSDMD GSDME GZMA GZMB IL18 IL1B NLRP1 NLRP3 PYCARD
Column: 12885_2024_13276_MOESM1_ESM.docx-0-Gene_Symbol

Paper: PMC11657507
